Source: Rummagene, which extracts columns of genes from supplementary tables. Genes are given as human symbols even where the study used another organism, and not in the table's order.

Genes (5): CHI3L1 TIMP1 MMP3 CRP MMP9
Column: ar1166.nxml--Biochemical_marker
Caption: Table **2**  Correlations between joint space width and biochemical markersCRPPyridinolineYKL-40MMP-3MMP-9TIMP-1

Paper: PMC416443
